Paper: PMC13789019
Source: Rummagene, which extracts columns of genes from supplementary tables. Genes are given as human symbols even where the study used another organism, and not in the table's order.

Column: 535_2026_2457_MOESM3_ESM.xlsx-CMGs-FOXM1
Genes (1491): LGALS4, IGSF9B, TRIM10, NRK, BATF, DOK5, CYP1B1, SULT2B1, KCNK3, CDK5R2, RAET1L, PRR15, KRT15, SLC6A14, IL11, STYK1, POU6F2, IL2RA, RASAL1, KIFC1, TM4SF1, SDC4, ASAP2, EREG, TP53I3, THY1, NEURL1, SLC26A8, BCAN, ZWINT, CCN4, ELF3, SYT5, IRAK2, SH3RF2, EML5, DHRS9, CCRL2, SKA3, HOXC8, DNAH3, MMP7, IL31RA, DDIAS, TMEM40, SLC11A1, SPEF1, LY75, TGM2, MYH6, OLR1, MOCOS, MOXD1, TNFRSF13C, GCKR, PNMA8C, KCNH6, NKX3-2, SULT1C2, DKK1, PSORS1C1, SAMD9L, NCAPH, HSD17B6, CILP, BACE2, TNNC2, S100A3, APOL4, TMEM150B, CCDC68, SH3TC2, SLC9A2, SLAMF7, STIL, LOXL2, CDR2L, CGB7, SEMA7A, FUT6, TRIP6, LRRC4B, PTGS2, BRINP2, GCSAM, WNT10A, ZG16B, PRSS22, TAS2R8, TMC6, VDR, ITGBL1, IGFBP5, FOXC1, MYH16, SFN, SRRM4, CCL22, ANKRD7, ARHGAP27, STAC2, SULF1, ANXA2, GREM1, CCDC80, UNC79, MSX2, PABPC1L2B, NPY4R, GINS1, STPG4, OGDHL, ADGRF1, TMEM145, PPP1R1C, RUMY2, TFPI, OMD, BARX2, HOXA3, SRMS, ADAMTS14, GSDMC, CXCL3, TOP2A, CARTPT, ECM1, VCX3A, GUCA1A, ARG1, TNFAIP2, HCAR1, C8orf74, SHISA2, OPLAH, ADAM9, CEMIP, PPP1R1A, SLITRK1, TMEM238L, PCED1B, C5AR2, ORC6, MMP12, BEX5, DSC3, RUMY4, IGF2BP3, PNPLA3, UNC80, ADAM8, ERO1B, CHGB, CD300LF, HOXA1, TNNI2, IGFL2, SP140, S100A5, MIA, HTR1B, NINJ2, MCM10, HTR1D, VASP, FXYD3, CPA5, TM6SF2, KCNE1, SLAMF9, FAM111B, MYO1E, ESPL1, TNC, FUT2, H4C8, NAT2, TUBB3, OR2I1, SOX4, MMP9, FERMT1, CLRN3, PCSK9, ALDH3B2, ABTB2, KHDRBS2, PTHLH, GJB3, IL1RN, ADTRP, CXCL6, PRLR, NKX6-1, OSCAR, COMP, DHCR24, VWA5B2, TRAT1, STEAP1, MC3R, MMD2, GPRC5A, EVX1, IRF4, CELF3, GLI2, SPMIP6, KLHDC7B, TGFBI, IL2RG, ANTXR1, FOXL1, RAB39B, S100A2, ITGB3, SERPINA12, INSL5, NECTIN4, H2BC5, C10orf71, MCEMP1, FN1, ATP2C2, CFB, CLDN23, CSMD3, CPXM2, DTL, TSPAN19, COL5A1, SNTG2, PRODH2, NUGGC, FBLN2, CLDN4, FA2H, SLC29A4, EVPL, AKAP5, KRT7, COL8A1, CAPG, PLA2G2F, POSTN, P2RY10, IFI44L, PTAFR, AMN, PLAAT2, C6orf118, NOTCH2, GPR20, LIPM, CEACAM3, CLGN, KRT19, CXCL1, CHI3L2, ZPLD1, SPON2, BEAN1, PIK3C2G, ST6GAL2, GPR148, TRIM31, PADI1, KIAA1755, CLDN16, SH3KBP1, PDPN, FBN2, CCR4, CFC1, PLEC, SERPINH1, TRIP10, CCKBR, ZNF488, NFE2L3, OLFML2B, ADGRE5, ZNF716, CFAP144, IGSF3, IFNE, CYBA, PRDM8, AQP12B, AKR1C2, ESPN, IL17REL, CLCNKA, PITX2, RUNDC3A, F3, STK17B, TNNT2, ZDHHC22, HS6ST3, CENPF, CLPSL2, KIF20A, PTPN22, CLCN1, COL1A1, ARX, IGLL5, GNMT, FOXH1, EFNA4, HAPLN3, NCF2, PLEKHN1, SERPINA10, RAD51, FDCSP, PTK6, LTF, LOC102723407, ABO, TSPAN8, STK31, NTSR1, KIF23, PPP4R4, FREM2, LEMD1, HSH2D, HLA-DOB, ITGB6, STX19, EPSTI1, NTM, CXCL17, ANXA1, CYP4F12, SLC1A6, MYB, TINAG, HTRA4, MXD1, DUSP26, TCEAL2, FAM237A, CYP46A1, MVP, FAT2, SLC16A4, BCAS1, CACNA1C, MEGF6, MMEL1, FAM240C, GPHA2, PPP1R1B, SLC16A3, GRTP1, AGMO, CMTM7, COL2A1, SACK1B, PHF21B, BUB1, LIPH, KIF12, CDH17, CENPE, GBP2, AXL, DSG3, C19orf81, SLC16A1, CDHR2, PPP1R3G, LTK, EPHA2, GBP6, C6orf132, FBXO15, AKR1B15, GLIS1, ABCC3, COL6A3, NOG, GPR132, FOSL1, SLC26A9, ZG16, CDC6, KCNC1, PEX5L, KCP, CORIN, PRSS8, DMBX1, WNT7A, CP, KREMEN2, RUMY3, TTYH3, CEACAM6, SLC15A1, CFAP90, TMPRSS3, CXCL11, ANOS1, CLCF1, TMEM63C, KRT17, UBE2T, ADAM12, PSORS1C2, ICAM5, SGO1, BIRC3, PAIP2B, TMEM26, NOD2, SUSD2, TINAGL1, ITGB4, GALNT4, C1QL1, EFNB1, LUM, RAB25, LIPG, ERBB2, XKR9, COL11A1, C4BPB, C14orf39, MBOAT2, GATA3, PBK, DIRAS1, LGALS1, SPOCD1, PRODH, KYNU, SPDEF, KCNN4, ZBED2, PRND, LOX, TMC7, SIRPB2, TMEM171, RNF223, SERPINB2, IL21R, RNF186, VWA2, TPBG, RNF182, FBLL1, FOXQ1, KIF11, NXPH4, ANKRD1, TICRR, LTB, RAB31, SPATA12, ISM1, BCL2L15, PLEK2, TRIM22, HOXC5, NMI, COL22A1, AFM, COLEC12, TP63, ALB, KPNA7, KCND2, AHNAK2, CGAS, ARHGAP42, BTBD17, TUBA1C, ADCY1, COXFA4L3, IL1A, CD79A, S100A11, BPIFB6, EPO, TNFSF9, LIF, GSG1, UBASH3B, LRRC74B, FRMD5, GPR183, RHEX, ADAP1, COL24A1, CHI3L1, CTNND2, MYT1, PTGES, GALE, MRC2, LGALS9, BCL11B, RARRES1, ADGRG6, TSPAN15, IL20RB, LEF1, TMEM154, ASPN, TNFRSF18, BUB1B, MMP11, SACK1E, S1PR3, OAS2, SCUBE3, IL7R, COL8A2, PLAUR, S100A14, B3GNT7, RUMY1, SLC7A14, LTBP1, IFI44, SPX, DNAH9, RNF183, LCK, SLC37A2, GUCA1C, PCLAF, TRIM54, AHR, TSPAN1, SULT1E1, PRR11, UNC13D, BNIP5, GSDMB, UPK2, LKAAEAR1, CDH3, NDNF, RFLNA, ATP10B, VAV1, TFF1, KIRREL2, PIMREG, FAP, TRIM15, GDPD2, MYOM3, TNFRSF12A, IGF2BP2, NDC80, SLC7A7, MXRA8, ESPNL, SH2D3A, CDCA2, C19orf33, CLIC3, PPFIA2, INAVA, MYH7, WFDC3, SH2D4A, CEACAM5, JPH2, CMKLR2, PTGIS, RHOV, JCHAIN, TRIM16, OSR2, DIPK1C, ITGA3, SPC24, AQP9, ATP10A, INPP4B, MT3, CTHRC1, HOXC9, HHLA2, PIF1, NQO1, CYP2C9, KCNS1, APOH, ACSL5, PVALEF, FBN1, GPR35, ALOX15B, SDS, PSMB9, ABLIM3, SLC22A3, GPX8, MICAL2, CEP55, PLAAT4, STEAP3, PBX4, MYBL2, FTCD, TSPO, CST1, PLEKHS1, MUC1, SELL, RND3, CTSE, CREB3L1, RTKN2, SLC6A7, IL32, COL16A1, GJB2, MAT1A, SIRPB1, SLFN13, CKLF, RAB26, FCRL5, CYB5R2, OR1N1, SP6, ISLR, TTC29, FITM1, IRX1, TMEM179, TREM1, CLSPN, TEKT4, SFTA2, SYTL2, GJB4, SACK1D, TGFA, SPMIP10, ITGA11, SYNC, GBP1, SERINC2, SDR16C5, C5, SERPINB7, NMU, FRRS1, RIPK3, BMP7, MUC17, FMO1, PCSK1N, SCT, NETO1, CYP27C1, HS3ST3A1, HOXB7, CENPM, OAS3, PHLDA2, NKAIN4, DIO3, WNT5A, MSLN, SLC8A2, EGFL6, ROS1, CYP2C18, PPP1R18, MFAP2, KLHL30, GABRP, HRH1, MXRA5, HOXB9, P4HA3, AMY1A, HJURP, KIAA1217, TRIM59, CTLA4, IL4R, MGLL, C3, SEC14L3, LAMC2, LDHA, C1QTNF12, IRX5, ITGA2, COX6B2, MARCHF11, OSMR, HMMR, UBE2C, XAF1, EPS8L3, CCL18, MTMR11, AQP5, FOXD1, SCEL, TPM4, NRP2, MYH13, ANXA8L1, TNFAIP6, TEKT1, HECW1, H2AC11, TMT1B, PCSK6, MMP2, DEPDC1, NDE1, AMER2, POU4F2, CHIT1, TROAP, KDELR3, TMEM139, TNFRSF10B, MGST1, ITGB7, TNFRSF17, LYZ, TMC5, KRTCAP3, HOXA13, ADAMTSL5, IL1R2, KRT16, PDE4C, KIF4A, PAGE2B, PLA2G2D, PDGFC, ATP1A3, MUC20, CORO2A, IGF2BP1, DNAJC25-GNG10, SEZ6, PRR35, CST6, TNFSF11, NAT16, CELSR1, LRRC9, PRRX2, CNN2, DPRX, APCDD1L, COL1A2, SPARC, PLS1, RMI2, CFAP52, CARD11, EMP3, PKP1, OAS1, TEKT2, SACK1A, CD27, OLFM4, TBX15, FCGR2B, PSCA, PTF1A, ST8SIA2, OSBPL3, IRX2, BIRC5, ACTG2, BMAL2, PDE6A, MACC1, COL5A2, PROM2, POU2F3, LRRC10B, BLACAT1, PLCD3, LAD1, ROPN1L, PRRX1, GRP, ANO1, KIF26B, DEPDC1B, RAD54L, GDAP1L1, BPIFB1, ATP2B2, FAM47C, FLVCR2, LGR6, CCL28, PKMYT1, SLC34A2, AP1S3, PKD1L2, MMP1, SLC20A1, ERCC6L, GPR37L1, RFPL1, H2BC4, PDLIM7, CACNA1A, LRRC8E, CXCL8, SLPI, ANXA10, MAB21L2, CASP8, STAC, CD72, CDC20, NUF2, HMGA1, CENPI, UHRF1, HAND2, NEK2, KIF2C, RBPJL, ACTL6B, ZBP1, RASEF, KRT23, PAK3, CHST6, BEX1, S100A4, EPHX4, EPS8L1, AMIGO2, LAMP5, PARP15, BIRC7, INSYN2A, ANTXR2, TPX2, TRABD2A, FBXW12, SIGLEC14, SEMA3C, CDK1, NPTX1, HTR2A, LYPD5, ADGB, MTUS2, GABRA1, SLC16A5, CKAP2L, CAPSL, CRYBG2, BHLHE40, GALNT5, ITGA6, ODAM, SLC45A3, RAB42, CKS2, VANGL1, PMEPA1, AKR1B10, KRTAP3-3, KRT5, TFCP2L1, OXGR1, ANLN, NABP1, NGEF, TNFRSF9, TMEM45A, RSAD2, KLK6, EYA2, HEPH, ADAM29, RNASE2, TRIM71, PLA2R1, LDAF1, FUT3, DACT1, PLA2G4F, DMBT1, GPR179, KIF15, SH3GL3, CALY, NRG3, FGD6, HOXA10, SRPX2, PLA2G10, CMTM3, COL3A1, CCNB2, IQGAP3, BANF2, ST6GALNAC1, TCN1, SCNN1A, KNL1, CSTA, ATP4A, CXCL10, CD58, PRSS51, NET1, ANXA3, KIF1A, ABCC12, GPR78, TRPM4, MARCO, CRACD, GTSE1, POU2AF2, TMEM72, ALPK2, CFAP77, CELF5, CASKIN1, CLDN2, HS3ST2, NEIL3, AREG, SIRPG, ADAM19, H2BC18, CDC45, XKR7, MEX3A, MICB, EFNB2, FAM3D, PIGR, MIXL1, CTRL, OVOL1, DLEU7, EDNRA, TNFRSF11B, HOXC4, EPPK1, DOCK5, PTPRN, ADGRV1, SHISA7, BNC2, S100A6, POLQ, VSIG10L, CDHR5, PCSK5, ADAM33, TK1, EFNA5, CXCR3, SLC28A3, MBOAT1, ABHD17C, CCDC175, LPCAT2, CR1, KIF18A, EPHX3, GCK, DUOXA2, CYP2S1, EDAR, ELAPOR1, MET, DIO2, DNAI2, ALDH3A1, BTBD16, SPACA3, MKI67, CYP2W1, POU2AF1, EPS8, FSCN1, NOX4, ASB15, MALL, GJB5, ANKRD22, SMAGP, ADAMTSL4, KIF18B, GFPT2, CAMK2B, MMP10, KCNN2, TXLNB, COL12A1, OIP5, DPP6, SLC38A4, GAMT, EFNA2, HLA-DQA2, ROR2, CTSK, MST1R, SIGLEC15, PLXDC2, CCDC110, PLCB3, RUNX1, ALOX5, TMEM92, GPX2, ASCL1, DIAPH3, LPAR5, CDCA8, NTF4, P2RY2, CAPN12, TNS4, TDO2, CACNA1E, PACSIN1, SLC16A12, HOXC6, ARL14, ARSI, FHL2, IRF8, ANKFN1, ABRACL, GRHL2, C5orf46, RTBDN, FIBCD1, VSIG2, SEZ6L, ANXA8, SHH, MSL3B, ANO9, OMP, CARD6, LGALS9C, HPDL, MUC4, ADAMTS12, FANCA, SIGLEC12, ANKRD36C, SLC30A10, KLK10, LDLR, KLB, TMEM63A, HKDC1, VSIG1, LCN2, KIF14, PPARG, ADAM28, SIX1, STRA6, GPR150, EXO1, PLA2G4E, MATN3, SH3PXD2B, THBS2, CLMP, TGIF1, DUOX2, SUGCT, BCL2L14, CHST4, HSD17B2, HSD11B2, PTGER2, MUC16, PERM1, HYDIN, EXOC3L4, BRIP1, IFITM10, PAQR4, SPOCK1, CDKN2B, RAB27B, CAPN8, ACP5, GSTP1, KCNK1, KLF5, VILL, MUC5B, CDCA5, CLEC5A, KCNH5, HS3ST1, KLK4, E2F7, SPMIP1, RIIAD1, MAGEA1, AVPR1B, DRP2, ESCO2, IYD, MYOF, CENPK, PTPRR, SDCBP2, VIPR2, H3C10, CTSS, CDH11, CST4, TACSTD2, AMER3, SLC2A5, B3GNT3, LYPD6B, MYEOV, OR2K2, NR1I2, SFRP2, SNAI2, MELK, IL40, MARVELD1, S100A10, ZFPM2, ITPR3, S100A16, HENMT1, HOXB5, XDH, DUOX1, FXYD2, NXF2B, PLAC8, AGR2, ARHGAP26, CLDN1, FSTL4, RADIL, SPACA4, MYMX, KLK11, UNC13A, CDC42EP5, SPINK1, TRPC7, HOXA11, ZNF469, NBPF14, PLPP4, STC2, TMSB10, GALM, NOTCH2NLA, SLC2A1, NUSAP1, KRT81, ARL4C, CFAP276, RHBDL2, UPK3B, IGFBP2, KLK8, HES2, MUC5AC, MX2, TJP3, ONECUT3, SDC1, FYB1, HOPX, SLAMF6, HTR3A, CDX1, AURKB, GALNT6, IFI27, RHPN2, IFI16, TLCD2, SLC22A10, SYP, RHOF, PCDHB1, PI3, SOX11, CRTAM, L1TD1, NCAPG, OASL, TREML2, PDZK1IP1, CPXM1, DPYSL3, SLC7A2, RHOD, TFAP2A, CATSPER1, GNA15, NOTUM, E2F2, MNMIP1, FSTL3, SLC24A2, GRIN2D, TMPRSS4, ECT2, FBP1, LY6D, FLRT3, APOL1, POF1B, ITGAD, B3GNT5, FLNA, HTRA3, RDH12, SLC5A1, DRAXIN, MPZL2, TYMP, PLBD1, CAPN5, CD19, ANO3, BRSK2, CHSY3, RHBDF1, CREG2, VASH2, MUCL3, KCNK5, LBX2, MSI1, ADGRF4, TCP11X2, PRR5L, RIC3, MMP14, TNFRSF10A, GBP3, JPT1, TRPV4, SLC23A3, ACSL6, CACNA1B, GPR149, VCAN, ZNF185, ARAP2, LY6E, POTEI, CFAP99, TTK, MZB1, CXCR4, FNDC1, FZD2, IGSF9, MFSD2A, CXCL14, DLGAP5, HMGA2, CRABP2, MDFI, SYT12, CALB2, AMY2B, ARHGAP8, PLA2G7, LGR5, GPR142, ITGAX, VGF, SLC52A3, S100P, IGDCC4, KCNH3, POU5F1, TAP1, MAPK8IP1, PLK1, RTP4, TPRG1, DNAI1, DCSTAMP, GCNT3, GPR87, CYTIP, NCEH1, MMP13, SLC39A4, SLCO4A1, NBL1, RAB34, UCN2, NPFFR1, TOR4A, SERPINB5, SYT4, CILP2, YAP1, SAMD9, MBD3L1, TSKU, GADD45G, BAIAP2L2, SFRP4, TMEM200B, SAPCD2, NPIPA7, LGALS3, SERPINA6, SPIB, GPR68, MISP, SIM2, CRYBG1, FIBIN, CHRNB3, UBD, HASPIN, FAM131C, COL7A1, TEAD3, VGLL3, MROH6, REEP3, GALNT9, COL17A1, SELPLG, PPP1R14D, PLAT, CYP4F11, CCL20, PGM2L1, ENC1, MAL2, CAMK2N2, ABCA12, LAMB3, PODNL1, CDC25C, DPP10, COL10A1, MFAP5, MELTF, MAP3K15, C2, ALPK1, SLC6A20, PITX1, SLC17A9, CDCA7, HOXB6, TRIM47, PCDH7, FERMT3, GRM1, RRM2, PI15, ZC3H12A, SHCBP1, SULT1B1, CD70, HK2, KRT13, SGSM1, ALDH3B1, HNF4G, IL18, SFTPA2, TNFSF15, GPNMB, KLK7, GRIA2, AGR3, RUNX2, FGL1, CA13, TWIST1, SLC44A4, COL26A1, TRIM29, SPON1, ADAMDEC1, BHLHA15, INHBA, LRRIQ4, AOC1, CST2, SLC12A5, C1S, NPHS1, CTSV, VNN1, LRRN1, CACNG2, DAPP1, ASPNAT, GSTA2, LUZP2, NDP, BIK, AQP12A, FXYD5, LRRC15, BRCA2, ABCA13, CDA, RPL39L, CENPA, ASPM, E2F8, NIPAL4, DUOXA1, RAC2, IGF2, ALDH1A3, TIGIT, AEBP1, ZSWIM2, TMED6, GLS2, LAMA3, NT5E, PPP1R42, FZD7, WNT2, ISG15, IL1RAP, UNC93A, FRMD6, CD109, MYO7B, GAS1, TEX44, KLHL6, AKR1C3, H2BC11, LRG1, POTEC, FBXW10B, OPN3, GPA33, ASF1B, MUC3A, PLXNB3, SYT9, FER1L6, FLNC, CABP4, CELF4, MMP28, PROM1, APLP1, PLAU, C3orf52, H2AL3, SORCS2, RGS1, PLPP2

Column: 535_2026_2457_MOESM3_ESM.xlsx-TFs-FOXM1
Genes (699): CNOT7, SRF, MED1, NR5A2, FOXF1, MTF1, NPM1, STAT4, KLF4, ZNF382, NPAS3, HNF1A, CITED2, SIN3A, HLX, TCF3, EAPP, SERTAD1, HOXD13, ELK3, DLX5, DEAF1, MEF2C, NFIC, DAXX, EN1, ETS2, MXD1, SMARCA1, TP53, WDR5, KLF15, TSC22D3, POU3F1, RFX3, HOXD3, BRPF1, NFRKB, ELF2, HMGN1, STAT5A, BRD7, ZEB2, USF1, STAT5B, WWTR1, FOXA1, SIRT3, CREB3, HOXC6, PAWR, DBP, ONECUT2, GTF2A1, JUN, MEF2B, PPARG, TRIB3, HSF2, PLAG1, DMAP1, HEY1, NR2F1, ZNF160, RARG, SCAND1, MLXIPL, IRF5, E2F2, GABPB2, KDM2A, TNFAIP3, MCM5, DNMT3A, NCOA3, MLX, RNF14, HIRA, SPIB, ENO1, IRF1, GFI1B, JUNB, HDAC1, NRIP1, NPAS2, STAT2, ELK1, PDCD11, NUPR1, PPARD, EGR3, KLF10, CEBPE, NCOR2, PER2, TBX2, FOSL1, TRIM22, TFEB, NFE2, CIITA, LMX1B, NR2E3, MSX2, HOXB4, XRCC5, ETV6, ZNF24, ABL1, MAF, PHF8, FOS, RXRA, SFPQ, ZMYND11, KCNIP3, TBP, HOXB7, ETV4, ZBTB16, PIAS1, ATF1, NCOA4, PPARA, LHX2, E2F1, RARB, SP3, SKI, HMGA1, RELB, HES6, MAFF, KHDRBS1, VEZF1, FUBP1, TOB1, HES1, ZNF239, ZFP36L1, GRHL1, BARD1, E2F6, MYC, PARP1, ZEB1, EBF3, KLF8, ARID1A, SRSF1, TAL1, BRIP1, TCF7, POU2AF1, MYOCD, MEN1, FOXO1, PAX8, RFXAP, ZNF148, PTTG1, TRERF1, HOXC9, HAND2, MLLT10, DLX4, TRIM16, JDP2, HDAC10, IRF2, ZFP36, ZNF76, SOX2, NCOA6, ARNT, NFE2L1, MBD2, ZBTB14, KAT6A, FOXI1, CEBPZ, PML, PRDM1, GFI1, FOXO4, TLE3, SATB1, TFCP2, FOXO3, BARX2, CBFB, MSC, LMO4, ETV3, SIX1, GATA1, CBX8, E2F4, FOXP2, HOXA4, NFIX, POU5F1, SMAD4, NFYC, HOXA7, PITX3, MSX1, FOXH1, PITX1, COPS5, ESR1, TFAP2B, IRF8, HIC1, TP53BP1, HOXA1, SSB, SOX11, MTA3, KAT5, FOSL2, GLI2, MAFK, AATF, ZNF175, CUX1, MYBBP1A, EGF, ID1, BMAL1, TRAF6, MED15, SNIP1, IRF6, POU2F1, KLF13, TRRAP, ING1, TWIST1, MTA2, CBFA2T3, ELL, PIAS4, NFIA, NFE2L2, FOXN1, TTF2, BACH2, EPAS1, NFKB1, SMARCB1, APBB1, GBX2, NAB2, BCL6, MAFG, SUPT3H, KLF12, HOXC8, TEF, TFPT, PITX2, CTBP1, CDX1, GSC, BTF3, TLE5, ZIC2, ING4, FOXD3, ZNF217, FOXL2, LMO3, RBMX, SMAD1, ARX, FOXK2, SREBF1, UBP1, LRRFIP1, ATM, PPARGC1A, BTG2, KLF5, TFDP3, PBX1, ZBTB2, SF1, SNAI1, SP1, JARID2, HIPK2, POLR1H, MEIS1, SPEN, EOMES, MEF2A, TWIST2, LHX4, NFAT5, SOX5, HDAC2, ATRX, CEBPD, KLF9, SREBF2, TCF19, GATA2, GABPA, THRA, HIVEP2, KAT2B, E2F5, MLLT3, SMG6, UPF2, KLF6, FOXF2, CEBPA, ZNF350, RREB1, RB1, HSF1, PAX5, NFATC3, ANKRD1, NFKBIZ, MDM4, MXI1, FOXN4, HEYL, CEBPB, NCOR1, MYBL2, IKZF1, MAML1, ETV5, TEAD1, HOXC10, ESR2, COP1, TCF4, GZF1, CREB3L4, JUND, RBPJ, UBTF, MED23, ERCC2, HEY2, LCOR, ZNF202, KDM4C, DRAP1, NOTCH3, MEF2D, DDIT3, MBD1, EWSR1, RBL1, ZIC1, TFAP2A, NFKBIB, CTCF, HOXC13, HNRNPR, ATF2, RBBP7, BPTF, SRCAP, ZBTB17, APC, CREG1, CNOT8, HDAC9, SMARCA4, IRF3, RFX2, NELFCD, IRF4, CRTC1, MZF1, ILF2, PIAS2, POLR1A, BRCA2, ELF4, XPC, RUNX2, MITF, ERF, CRABP2, KDM4B, NR1I3, GLIS3, TFCP2L1, IKBKB, ESRRG, OTX1, SLC2A4RG, FOXQ1, SP4, ZNF383, CREB1, DENND4A, DNMT1, FOXL1, PHF10, HDAC5, GLI1, SKIL, FOXP1, HCFC1, EGR1, LYL1, NR2C2, TBPL1, VDR, CTNNB1, NCOA2, ZNF410, LIMD1, ZNF224, NFKBIA, EAF1, HOXD9, RAD51, FOXP3, CHD4, NR1D1, ID3, ING2, RB1CC1, HLF, NR4A2, PAX3, ASXL1, SATB2, FOSB, EIF2AK2, GTF3A, SMAD3, GTF2I, NCOA1, PA2G4, MYBL1, NR1H2, GTF2B, AHR, DEDD, MYCN, NR1I2, IFI16, APEX1, YBX1, CREBBP, REL, PRDM2, PAX2, USF2, PAX6, URI1, HIF1A, NHLH2, ZNF444, ZFHX3, FOXJ1, GATA3, POU2F2, ZHX2, SMAD2, ELF3, PIR, FOXC1, ZNF423, RELA, PREB, LDB1, FUS, POU2F3, TP73, STAT6, CEBPG, HDAC11, THRB, KLF2, UPF1, E2F3, ELF1, SP2, MECP2, MAFA, SOX9, MAL, NRF1, CREB5, BIN1, PROX1, ECD, EHMT2, NFIL3, ZNF335, ID2, HINFP, SETBP1, SALL4, CNBP, BATF, NR4A3, MAFB, NR2F6, E2F8, PURA, AR, TBL1X, NFKB2, HAX1, NFIB, FOXC2, BHLHE41, ATF6, TRIM28, MCM2, SP100, EZH2, BMAL2, DLX3, PKNOX1, RUNX1T1, REST, HNF4G, PGR, HNRNPD, CLOCK, ZNF267, SIRT2, BDP1, RORC, TSC22D1, DDB1, SIM2, HOXA10, FOXA3, BMI1, NR1H3, HOXC11, SNW1, MAX, CHD8, ETS1, ERG, XRCC6, HDAC3, RUNX3, PCGF2, CREM, HMG20B, NF1, GLI3, SCD5, SPI1, TEAD4, NAB1, PAX1, EBF1, HOXA5, MYB, LMO2, TGIF1, RFXANK, SMAD7, TBX3, ETV1, PIAS3, IRF7, HHEX, SLA2, TBX5, ZBTB7A, AIP, ILF3, RFX5, GATA6, NONO, ZNF143, TFAP4, TCF7L2, ARID1B, LEF1, NRL, HOXA11, CDCA7L, KLF16, NELFB, SNAI2, SIRT1, HR, CBX7, TSG101, MRTFA, MDM2, HSF4, KLF11, NFYB, E2F7, HLTF, MAZ, STAT3, KLF1, PHB2, E4F1, ZNF300, ATF3, SOX17, ELK4, L3MBTL1, HBP1, TCF12, EGR2, SHOX2, SUZ12, ESRRB, TIAL1, TP63, PLAGL1, HMGA2, IRF9, PLAGL2, TAF1, FHL2, TFAP2C, FLI1, NR3C1, MEIS2, HEXIM1, YEATS4, BCL11A, POU3F2, SUGP1, KLF3, ID4, UHRF1, TCFL5, DR1, ZBTB5, RFX1, GTF2F1, HIF3A, WT1, TBX21, VHL, SEC14L2, SND1, WWP1, NR4A1, GCM1, TFDP1, RARA, HTATIP2, CREB3L1, ESRRA, TRPS1, DDB2, PCBD1, RBL2, RUVBL1, PBX2, ATF7, CTNNBIP1, NFATC2, RORA, ATF4, BRCA1, KLF7, HDAC7, MTA1, ARID3A, FUBP3, HMGB2, HOPX, HDGF, DEK, SPDEF, ETV7, EHF, KLF14, SOX4, TBC1D22A, SMURF2, HDAC4, NR3C2, NFYA, DACH1, STAT1, BTAF1, TAF5, NFATC1, CDC5L
